Paper: PMC5034882
Source: Rummagene, which extracts columns of genes from supplementary tables. Genes are given as human symbols even where the study used another organism, and not in the table's order.

Column: cin-suppl.4-2016-011.nxml--CLASSIFICATION
Genes (18): LAMA5, OCA2, ALDOA, SERPINA3, NT5E, POLR1D, AHCY, PARP4, POLR2B, LAMB2, UCKL1, POLR2I, MCM7, IL23A, ABCD1, ENTPD5, AKR1B1, POLD1
